Gene lists read by software from the paper's tables and supplementary files (Rummagene). Names were converted to human gene symbols, whatever the organism studied; row order is not kept.

Genes (9): FDPS, HMGCR, HMGCS1, HSPA1A, HSPA1B, HSPA6, IDI1, MVD, MVK
Column: cancers-11-01363.nxml--Gene

Paper: PMC6769575
